Gene lists read by software from the paper's tables and supplementary files (Rummagene). Names were converted to human gene symbols, whatever the organism studied; row order is not kept.

Genes (274): ABL1, ABL2, ACVR2A, ADAMTS20, ADGRA2, ADGRL3, AKAP9, AKT2, AKT3, ALK, AMER1, APC, AR, ARID1A, ARID2, ARNT, ASXL1, ATF1, ATM, ATR, ATRX, AURKA, AURKB, AXL, BCL11A, BCL2L1, BCL6, BCL9, BCR, BIRC2, BIRC3, BIRC5, BLM, BLNK, BMPR1A, BRD3, BRIP1, BTK, BUB1B, CCND1, CDH1, CDH11, CDH2, CDKN2A, CHEK1, CHEK2, CIC, CILK1, COL1A1, CREBBP, CRTC1, CSF1R, CSMD3, CTNNB1, CYP2C19, CYP2D6, DAXX, DCC, DDR2, DEK, DICER1, DPYD, DST, EGFR, EP300, EPHA7, EPHB4, EPHB6, ERBB2, ERBB3, ERBB4, ERCC2, ERCC3, ERCC4, ERCC5, ERG, ESR1, ETV4, EXT1, EXT2, FANCA, FANCC, FANCD2, FANCG, FBXW7, FGFR1, FGFR3, FGFR4, FLCN, FLT4, FN1, FOXO1, FOXO3, G6PD, GATA2, GNA11, GNAS, GRM8, HIF1A, HNF1A, HRAS, HSP90AA1, IDH1, IGF1R, IGF2, IGF2R, IKBKE, IKZF1, IL2, IL21R, IL6ST, IL7R, ITGA10, ITGA9, ITGB2, ITGB3, JAK3, KAT6A, KAT6B, KDM5C, KDR, KEAP1, KIT, KMT2A, KMT2C, KMT2D, KNL1, LAMP1, LCK, LIFR, LPP, LRP1B, LTF, LTK, MAGI1, MALT1, MAML2, MAP3K7, MAPK1, MARK1, MARK4, MCL1, MDM4, MEN1, MET, MITF, MLH1, MLLT10, MMP2, MN1, MRE11, MSH2, MSH6, MTR, MUC1, MUTYH, MYCL, MYD88, MYH11, MYH9, NBN, NCOA1, NCOA2, NCOA4, NF1, NFE2L2, NFKB1, NIN, NLRP1, NOTCH1, NOTCH2, NOTCH4, NPM1, NSD1, NTRK1, NUMA1, NUP214, NUP98, PALB2, PARP1, PAX3, PAX7, PAX8, PBRM1, PDE4DIP, PDGFB, PDGFRA, PDGFRB, PER1, PIK3C2B, PIK3CA, PIK3CB, PIK3R1, PIK3R2, PIM1, PKHD1, PLCG1, PLEKHG5, PML, PMS1, PMS2, POT1, POU5F1, PRDM1, PRKAR1A, PRKDC, PTEN, PTGS2, PTPN11, PTPRD, PTPRT, RAD50, RALGDS, RARA, RB1, RECQL4, REL, RET, RNASEL, RNF213, ROS1, RRM1, SAMD9, SBDS, SDHA, SDHC, SDHD, SEPTIN9, SETD2, SF3B1, SMAD4, SMARCA4, SMO, SMUG1, SOCS1, SOX11, SRC, SSX1, STK36, SUFU, SYK, SYNE1, TAF1L, TBX22, TCF12, TCF3, TCF7L1, TCF7L2, TET1, TET2, TFE3, TGFBR2, TGM7, THBS1, TIMP3, TLR4, TNK2, TOP1, TP53, TPR, TRIM24, TRIM33, TRIP11, TSC1, TSC2, TSHR, UGT1A1, USP9X, WAS, WRN, XPC, XPO1, XRCC2, ZNF521
Column: oncotarget-09-7844-s003.xlsx-Supplementary_Table_S2-Unnamed_1
Caption: site variants and therefore of potentially more functional significance (Figure 2C; Supplementary Table 1; **Supplementary Table 2**)

Paper: PMC5814263
